Source: Rummagene, which extracts columns of genes from supplementary tables. Genes are given as human symbols even where the study used another organism, and not in the table's order.

Genes (5): C6orf47 PRB3 GPANK1 BAG6 CLIC1
Column: microorganisms-10-02228.nxml--Site
Caption: sequencing generated 32,699 high-quality reads. Clustering analysis showed the presence of 520 non-singleton taxa. **Table 2**  Generated high-quality fungal sequences and detected a diversity of fungal taxa in different substrates from six Ulmus glabra sampling sites in LithuaniaG1G2G3G4G5G6TOTALALL

Genes (6): BAG6 PRB3 BCR GPANK1 C6orf47 CLIC1
Column: microorganisms-10-02228.nxml--Site_No; microorganisms-10-02228.pdf-0-Site_No

Paper: PMC9697362
